Source: Rummagene, which extracts columns of genes from supplementary tables. Genes are given as human symbols even where the study used another organism, and not in the table's order.

Genes (13): FABP4 SCD UXT ACSL1 SLC7A5 CSN3 CSN1S1 CEBPB FASN ACACA RPS9 CSN2 FABP3
Column: jf4c02087_si_001.pdf-2-Gene

Paper: PMC11192034
